Paper: PMC10867445 (part 3 of 4)
Source: Rummagene, which extracts columns of genes from supplementary tables. Genes are given as human symbols even where the study used another organism, and not in the table's order.

Column: mmc2.xlsx-Table_S7-Unnamed_6
Genes (2359): VASN, FBXL16, SSBP4, ALAS1, NPRL3, RNF44, HIPK3, SLC4A1AP, USP36, SETD5, FAT3, ELAC2, MEGF11, CBX4, ATN1, SOX12, GRIN2D, MLXIP, SLC29A3, KIAA1549, SULF2, RAB40A, SLC4A2, UTP4, TLCD3A, SH3D19, PALLD, SDC1, NIPBL, GPR45, PTPN14, MEGF9, SHB, IFITM10, POLRMT, INSM1, HDGFL3, TCF7, EP400, BPTF, SQSTM1, ASB13, TRIM11, C12orf57, UBR4, ZNF384, COL7A1, CXCL11, BCAT2, FA2H, VEGFB, RPS4Y2, KMT2E, COL14A1, SLCO3A1, TRPS1, AXIN1, EEF2, LRRC43, GINS2, SERINC3, LRRC58, DUSP16, IRX3, PTOV1, GIT1, SCAF1, ADAMTSL5, MAN2B1, PCCB, NPIPB5, SOCS3, TBC1D10B, TSC22D2, CYP2S1, DEPDC7, ANXA6, EML6, DLX4, TRIM47, ITGB4, MYO7A, WWTR1, SLC29A4, MUC6, GLO1, HYOU1, BTBD2, CLPTM1L, ELL, NOMO2, ADM2, TOR3A, ASB8, PRKAG1, TMEM117, CXorf38, VAMP2, VWCE, EHD2, MGMT, MEN1, PLP2, CPLX1, GMPR, PLOD3, NLGN3, CCL1, SLC5A10, MYEOV, FOSL2, FAF1, NPC1, TNS4, GSDME, ITGB7, CDV3, MRPS28, TADA2B, PTTG1IP, MEF2D, PUS1, TOR4A, KLF3, CRKL, AMFR, SLC52A2, CNST, CHRNB2, ECI1, TTC36, OASL, FHIP2B, SLC25A47, HTR6, TEX35, TGFB1I1, ADAR, RRAGC, ERCC2, LTBP3, RBBP6, RUNX1T1, SETD1B, ZNF584, PEG10, MAD2L1, GFPT1, ZMYND15, PPARGC1A, PITX1, PCBD1, ZFP36, C5orf24, GPX4, RITA1, TENT4A, IL34, DRG2, CISD3, ITGA5, EVI5L, TMEM39B, SORBS3, CYFIP1, EIF2AK3, ABCB6, P3H4, ACP6, CCDC97, AP2M1, GAREM2, SMYD2, SELENOO, CORO2A, RNF187, RNF213, HMGXB3, MAN2C1, GRAMD2B, CCDC6, PKN1, DUSP5, KMT2C, TLNRD1, SPACDR, AVPI1, NEDD4L, CLEC3B, PIP5K1C, RHOF, ELK4, PDLIM2, MBOAT7, JMJD7-PLA2G4B, CTDSP2, PHLDA2, EGFR, ASS1, RNF31, PDE2A, LGR4, CREBBP, TTLL4, CHTF18, SLC25A39, PDK2, SMAD6, FOSL1, TMEM265, WDR18, ITPRIPL2, ATP13A3, NPAS1, CPLANE2, PTP4A1, ABR, AKT1, PGAM5, ZFHX3, EPN1, DDR1, SS18, PPP2R1A, SLC38A1, CYB561, SLC25A23, KIF26A, KMT2D, FEZ2, DERPC, FBXO7, NCKIPSD, PLIN4, CPLANE1, PHLDA3, NFU1, EIF4EBP2, MYRF, UBAP2L, UBAP2, GNS, NELFB, SMIM5, GPX1, ZFP36L2, SLC44A4, RRN3, SLC35E2B, PTGER4, DSN1, SCYL1, PRR36, SPATA32, LGALS3BP, TRAF7, SPAG5, AMZ1, FEM1B, TEF, CNNM3, ALCAM, CCDC157, SGK1, HSD11B2, GLG1, ZCCHC14, COL4A2, MAN2A1, PDGFB, LATS2, TRIM14, TARS2, UBE2R2, ZNF580, CEL, RNF130, FKBP8, EHBP1L1, DTX2, GDPD5, UPF1, TXNDC5, IRAK1, TREX1, PHB2, GPN2, DMWD, ICE1, PPIF, NPR3, HSPB8, RTL6, BCAR1, RPL31, RANBP9, TBC1D10A, LONP1, PLXNB2, TIMP2, CKAP4, PPP3CA, CHSY1, KIAA1143, TGFBR3L, HIP1R, ALMS1, SLC2A1, SBNO2, TOB2, HMGN4, NOC2L, SLC5A11, NHERF4, CFAP184, DDX39A, PABPC4, BCR, CCDC85B, PHGDH, EDN2, ADAT1, ZNF467, GCN1, MAP3K3, TMC4, RAPH1, ARHGAP17, IPO13, ADCY9, B4GALT2, SETX, UAP1L1, GAS2L1, RNF167, HSH2D, PODXL2, SLC10A4, JAK1, GLCCI1, NHS, CNOT12, MUC5AC, ALPL, GPSM2, NHP2, UBE2G1, CDH2, CAMKK2, FTSJ1, H2AZ2, PMP22, DROSHA, NFATC2, TMEM65, PELP1, CENPB, FOXK2, VPS37A, MFAP2, SH2B3, UBN2, MOB1A, CAMK1, GID4, CCNI, DNAJB12, HPCAL1, RTL8A, PPP6R1, NTAN1, HMCES, MBP, LIN7B, WDR82, MDGA2, ABCA2, WIZ, YRDC, MPG, PDXK, SEZ6L2, MEX3C, EBF2, SFMBT2, WSCD2, FYRD1, PIP5K1A, ANTXR1, NCOA6, TNFRSF4, ANAPC7, ITGAV, ZFR, ATP6AP1, PRKAR1B, EPPK1, SHKBP1, GRIN2C, TRPM2, PLEKHH3, ESYT2, LPAR2, SH3GL1, CXXC1, PHLPP1, STK17A, P4HB, CIZ1, RXRA, ELK3, SRCAP, SH3PXD2A, RABL6, MLLT6, STAB1, TCF12, SLC12A5, CHD4, NCKAP5L, TAB3, TUBG1, CD276, ZACN, NAT14, SETD6, TRHDE, HP1BP3, VKORC1L1, USF3, PLXNA1, ST8SIA2, NOL4L, CMIP, MBD6, SFPQ, JUNB, SPEM1, DYM, LRRC41, TMEM217, RASA2, PI16, PRR12, VCP, SIAH2, PLXNB3, SMARCA4, P3H1, BCKDK, RASL10B, MLEC, SCARA3, SLC3A2, CEP57, ATP2A2, RARA, TP53INP2, CRYBG2, RELT, SIMC1, IPO9, PRDM1, TMED7-TICAM2, CPTP, AKR1B1, RUMY3, FAM120AOS, EME1, LDLRAD2, ETV5, C1orf56, IFI30, CDC20, MAP1S, CTSD, RGL2, CSTB, ARPC5, TCERG1, IGF2BP2, MED13L, CHD7, FARP1, MLF2, PACSIN1, ASXL2, TTL, PIP4K2C, RIPOR1, STAC3, TMBIM6, CPSF7, DIP2B, RAB43, MBD2, KDM6B, SOS1, FOXN3, SNX9, AFAP1L2, TLN1, PIM3, MAPK11, BRD4, CREB3L2, BSG, TEKT3, TRIM15, HCFC1, BASP1, MRPL37, MSLN, ZFAND3, CYREN, ANKRD52, PHF19, FREM1, RHBDL1, DUSP14, CHERP, CHST3, TCF3, ZC3H10, GPI, CSF1R, BCL6, HCN2, SLA2, WNK2, ZNF554, SYCN, RAD52, HSP90AA1, FOXM1, SMIM10L2A, HNRNPL, RGS3, CD44, PTMS, ARCN1, TET2, PIK3R2, SSH3, SERINC2, WDR59, TAFA1, LRRC17, CASP4, MRPS30, DOK4, MED14, TSKU, ZNF488, ZNF646, ARRB2, ZNF598, PTGS1, LARP1, PKM, TNFRSF12A, LASP1NB, ULK1, OXSR1, FKBP10, PRPF8, BCL7B, PPP2R5A, F8A2, PAFAH1B1, IL15, METRN, RFX7, TMEM123, PCSK9, RFLNB, NOAZFP, DUSP4, EEIG2, SERPINH1, KCNK7, SLC71A2, ARHGAP21, DOCK7, SAPCD2, KRIT1, NDEL1, RHOG, NFKB2, GRAMD1B, PTPRCAP, GPKOW, BAZ2A, EHD4, KRT18, RAF1, HNF1B, RPL26L1, SPDYE10, PEX11G, LAMP1, MEP1B, INF2, YIPF2, ZNF385A, RETREG1, MTSS2, C17orf58, KANK1, CD2BP2, PID1, TLE2, CAMSAP1, EPAS1, C22orf23, MAST4, S100A16, USP25, LDHA, MAP4K2, PHYHD1, CHRNB1, ERF, RAD54L, DLD, BCAR3, TMEM18, FNDC3A, ULK4, NCAPD3, LPCAT1, FAM20C, WDR27, ADGRG3, TNXB, DAPK3, BAHCC1, GJB3, YBX3, STAU1, SMARCD1, SUSD2, NOTCH2, EMID1, MAMLD1, CUL7, SOX9, ZNHIT3, NECTIN1, CAPNS1, CRK, RPS16, FHL1, TXLNA, HS3ST2, TCF20, ADD1, CELSR2, SCARB1, FBXL19, RAVER1, USP31, ALOX15, SCMH1, LHFPL4, ACO1, TRIM8, MRPS25, GOLPH3, AFF1, CFL1, IL15RA, BLTP2, THEM6, DAG1, UBAP1, QKI, DCAF11, TGFBR3, TAP1, ENG, SEC24D, POLG, TPBG, GZMM, COG1, CDC14B, PANX2, UBALD1, NUAK1, UBN1, BRPF1, PROCA1, LMNB2, FBRS, IZUMO4, HNRNPA3, KLHL21, SOWAHC, CDC42SE1, APOL5, MTHFD1, POLR2A, FAM193B, TMUB2, SUMO4, CHADL, SACK1D, POU2F3, CALM3, TAF11, BCL2L1, SLAIN2, GOLGA3, MCM7, VARS1, RNF208, CDK16, ZMIZ1, PLSCR3, TAGLN2, GTF2IRD1, RCC1L, LRRC10B, SMAD3, ZNFX1, LETM2, NAT9, ZNF213, GATA6, EFEMP1, SACK1A, ARID5B, KPNA6, ARID2, GLIS2, PRRT1B, MAP3K21, FOXP4, COASY, SSBP3, ANKRD9, FGFR3, PFKL, PPP1R9B, NACC1, OTX1, LILRB2, ARL17A, TNIP2, SLC43A3, TRIB3, PMEPA1, KLC2, WHRN, DR1, COL5A1, IFITM2, RHOC, TANC2, HELZ2, DYRK1A, ASAP1, CFP, ZBED3, ATG9A, JUND, MRPS24, CDRT15, C3, ALPK3, CCNY, GSK3A, CARD10, NFAT5, UCP2, EGLN2, NPIPA1, APH1B, OR6C65, MOV10, ITGA1, CA12, INPP5E, CCNA2, NAT10, VAC14, TMEM259, SRRM2, TMEM88, HMG20B, ITGA2, SDR39U1, RASAL2, SDHA, CEMIP, MEPCE, CNIH2, MTCL2, SPHK1, GNB1, CLEC18B, SMURF1, H1-8, ELMO3, TXNDC11, ME3, MISP, CCNP, NRDC, SRF, GATAD2A, IFITM1, ARHGAP27, HSPA8, PIGV, CELF5, POGK, TUBB, GLIS3, KARS1, GIPC3, P2RX2, ELOB, OSTC, ZYX, PTPN12, EIF3B, GSTM4, PSMB4, TNFSF13, AKAP12, PCBP4, ADCY6, MROH6, HS6ST1, ANKRD13B, TRAM1L1, ARL6IP1, BIRC3, KLF2, STS, GNA15, ANXA7, PHOX2A, H2AC16, B3GNT9, SNTB2, PPP1R11, BAMBI, MRPL58, TUBA1A, PER2, TCFL5, SH3BP5L, DOLK, RAB35, GNA11, PTPRF, MGLL, CAPN12, CALCOCO1, KDM6A, KANK2, NDE1, NLGN2, PIGW, APP, MYC, NIBAN2, SPRING1, DENND4B, CPEB1, TMEM132A, PLA2G4F, TPM2, DYNC2I2, OAS2, PDIA2, MCM3, ZNF675, CCNK, USP9X, KIAA0040, TEKTIP1, CALR, CACTIN, SLC39A14, NT5DC2, IZUMO1R, G6PC3, ANKS6, SREBF1, RASGEF1C, SHMT2, UBXN4, NANS, NPM2, RSKR, CLCC1, ONECUT2, ZMIZ2, PLAUR, CBX6, PXN, LRFN4, FAM131A, PAF1, AKAP13, TET3, EMB, MYOF, ENAH, EBPL, ZNF335, CTBP2, TAF9B, FLNA, MRPS10, ITPR3, MIA, PER1, QSER1, CITED2, PLEKHG4, DNMBP, WWC1, AHDC1, MTM1, PRMT2IP, R3HDM1, CSRNP2, TUBB4B, RGL3, NPIPA7, TAP2, MIIP, AGAP3, PXDN, RPUSD3, NRN1L, SNRNP200, RBPMS, NR4A3, USP22, TMEM242, KLF16, RAB24, THOC5, MBNL1, EPHB4, UBOX5, LRRK1, ZNF469, WAC, DYNC1H1, UCN, AAR2, DMXL1, NF1, ZNF865, LDHAL6B, TP53I13, WNT7B, AGAP1, SFXN3, CLMP, MNT, DISP1, RNF26, ATG4A, PAPOLA, GNAT1, ARHGDIA, CORO1B, SCD5, AMIGO3, ITGB5, DVL1, SLC6A8, PGAP6, NPIPB11, SH3KBP1, MAPK8IP3, COPG1, FSTL3, TPD52, RECQL4, EFHD1, PRR14, PPM1A, TNFAIP2, KCNK9, STPG4, IL4I1, SDF4, TACR2, PBX3, SEPTIN9, TBC1D2, P2RX4, CAPN1, MICALL2, KIF2B, KDM5C, ALPP, TNRC18, RALBP1, ANAPC1, GRAMD1A, TNN, LBR, FLYWCH1, RBM3, TEX52, TATDN2, YY1, GSG1L, ESR1, ATOSB, RPN2, CCDC188, HTT, ATAD3A, KIF20A, MLKL, RGS11, ZNF318, FAM3B, ZNF496, KCNE4, NCF2, EEIG1, DPM2, SHANK3, PFN1, PCNX1, C11orf42, ABCA7, IRF2BP2, RHOB, MAP3K11, TOX3, ATXN1L, CD81, SLURP1, NCAPG2, EIF4G1, INTS1, MED1, RPS6KA1, APRT, PLAGL1, SH2B2, GRB10, SEMA4A, ARF6, ANKLE2, REPIN1, CFAP61, ADAM8, NUDT18, NR2F6, TRIOBP, FGFR1, HM13, SCAND1, APOA1, PRSS23, SPINDOC, LTBR, MYOCOS, JMJD1C, HES3, STMP1, MAFK, EDN1, ZBTB7A, SLC48A1, TNFRSF1A, ST6GALNAC6, SLC25A6, SPAG7, USP5, WASF2, SLC6A3, SCN3B, NOS1AP, TRIM25, SLC33A2, DGAT2L6, SNX1, DMPK, PLD6, IGF1R, RNPEPL1, CAD, MEX3D, TICAM1, CDK12, LIFR, MYO1E, TUBG2, CCDC24, ZNF254, PPRC1, KIF7, CNOT1, CDK13, MYPN, CLTC, RAVER2, CERS2, NFATC3, PPP1R13L, SERPIND1, HDLBP, SIK3, SACK1G, TGFBRAP1, ARFGEF2, GJD3, SCRIB, NCOR2, RNF39, DHX16, RALGDS, SMCR8, CUL9, NECAP1, ZNF574, PPP1R18, SSR2, ADCY3, SPTBN1, NOLC1, ABTB1, PLEKHG7, GPAA1, SMAD7, RFTN2, GDPD3, LDB3, RCC1, NDRG1, AHCYL1, AMH, GBA1, INPP5A, AKNA, SNED1, DGKA, GRIP2, CDPF1, USP10, CIAO1, DUSP9, AASDH, NSD3, WNK1, PRRC2B, DNER, MAPKAPK2, SEC16A, VAT1, ADAM30, WRNIP1, NSUN5, ZNF687, NF2, PRRC2C, TNFRSF10D, PTGER1, TACC3, VHLL, SAR1B, ZER1, SLC41A1, AGFG1, SRP72, CHST12, LENG1, NCOA3, SGCD, C17orf107, KCMF1, FOXO1, RENBP, NME4, RRAS, NT5C1A, EEF2KMT, LTBP4, UBQLN2, LDOC1, LTC4S, PIK3R3, PAQR4, HEG1, AXL, GPC6, YIPF3, PHF1, CENPVL2, MICALL1, AKAP8L, ZSWIM5, RARRES2, ZNF398, GRK2, BMERB1, BMP6, NOCT, RHOT2, TSPO, DOLPP1, WDR26, UNC13D, IER5, FOXE1, DCBLD2, UBALD2, NR1D1, LRSAM1, PPP2R3B, CBR4, HSPA1B, MGST2, STOX2, HOXB9, EFNA4, NTRK1, ANO6, CISH, OR10T2, ATXN2, OTUD5, ANKH, STX10, MCFD2, SLC41A3, TRIM24, AMN, ZBTB44, MIDN, SLC35E1, TRIO, WBP2NL, TRIM56, TTLL12, TUBA1B, COBL, CTDNEP1, TLK1, LAG3, SOCS7, RMND5A, AP1S3, NT5DC1, ANKRD11, GPR160, GNL3L, TMEM181, ETV4, MUC1, LRP3, NBPF8, KLF5, NHSL3, IGFBP7, KDM3B, YTHDF1, PSMD14, AGPAT1, CCDC85C, HS2ST1, ZDHHC12, NUP205, PML, TIMP3, MAL2, GTSF1L, NRBP2, PLD4, AP5Z1, HSPA1A, ADAM12, MEIS3, TAPBP, ASB16, CHRNA10, UBE2V1, NFIC, ABHD4, WASHC2A, SSR1, ARID1A, ITPK1, CDT1, MCUB, MAPK7, CHKA, CYTH3, OLFM1, TRIM29, CKM, STK10, RUSF1, VAV2, ALDOA, UQCRC2, ZNF431, ANXA11, MAPK4, LIX1L, BRF2, TBC1D9B, LIN54, HMGA1, SLC25A43, ZNF28, CPS1, CALML4, EEF1A2, EGFLAM, P3H2, ZNF703, CRTC3, ZBTB38, PPP2R5E, ABHD17C, NUP153, JMY, ZIC2, NSD2, NFATC1, MED11, CD68, B3GNT3, GRIN3B, MPND, CNOT4, NDUFB7, JPT2, TRIM28, PPP1R27, EPB41L4B, HSPB9, CTDP1, IL12RB1, GPD1, ACTN1, CIB1, MROH8, GNRH1, PNPLA6, SUZ12, NETO2, CDK18, LGALS3, MFHAS1, ADGRB2, BATF, SIN3B, MYBL2, ZBTB7B, SH3BGRL3, B3GNT8, SYNGR3, RNPEP, MBD1, CFAP410, TSC22D1, CRADD, SMIM24, HUWE1, GPR156, B3GAT3, APOBEC3D, SLC7A5, MFNG, OAF, AMPD2, SOCS1, GTPBP6, GYS1, SRC, USE1, GAPDH, S100A11, PCDH1, DDX18, TAF4B, UPK3B, CDK6, TFG, TOM1L2, DENND5A, LYPD3, KCNAB2, SIPA1, PRKCI, SNX33, ADARB1, CDC42EP1, PHF21A, MMP15, NR2F2, C19orf44, DHRS13, AP3M1, CSGALNACT1, SPNS1, NLRC5, COL16A1, MKNK2, TSHZ1, ATG2A, ZC3HAV1, CTBP1, ATF1, STH, PNPLA2, PLCXD1, CPNE1, CHPF, ARL9, MOGS, ZSWIM1, SESN2, PLCG1, SLC10A3, ISG20L2, MCMBP, MSN, WDTC1, SNTA1, PCNX3, RNF166, WDR24, HIRIP3, REPS2, TMEM222, BET1L, FDX2, MLLT1, MBNL3, SLC25A1, TAL1, ENTREP3, LGSN, ICAM4, ARSJ, PLXNA2, MTOR, IRF2BPL, ZNF316, PKP3, IRS2, SH3BP2, USP8, RNF40, KRT17, THRA, RIN3, RTL8B, MCM3AP, TTC9B, LDLR, UBQLN4, TASOR2, CEBPZOS, GUCA2A, EDC4, FRMD8, ATP2B1, GNA12, TRAP1, NDST4, BCAN, DPP9, SLC45A1, NUDT4, TGFB1, SOX4, OR5AS1, AHCYL2, UBFD1, SH3GLB2, GOLT1A, CABIN1, MRLN, BAZ1B, ZFAND5, CDC25B, SPC24, USP3, TPGS2, GHSR, RHNO1, ATP6V0A4, ADAM15, KIAA1191, TFDP2, PYGM, DZIP1, C6orf89, IQGAP3, SIK2, C1QL1, EVA1B, FURIN, SLC5A2, PDE4A, SMTN, ABL1, TIPARP, PTPRA, PHF2, SMOC1, MCM5, MSANTD1, PAICS, LAPTM4B, ZNF142, DVL3, OR13H1, TXNDC12, CHAC1, DHCR24, TTC7A, KLHDC4, MYO1C, HSD17B4, PPDPF, PVR, CYTH1, ZC3H3, FAM168B, SMG8, FAM8A1, TMEM131, DMTN, USB1, ADSS1, CBARP, ZSWIM4, USP35, WDR45B, FOXO3, DPF2, SLC39A10, ZBTB17, LMTK2, BCKDHB, KPNB1, IRF2BP1, MET, KLF4, IER5L, ANKRD61, OAS3, MAST2, MCOLN1, ECH1, DESI2, CWH43, ABCC3, GSE1, BAG3, ING4, TBX1, MAPK1, ME2, MAFA, ZNF579, ESPL1, PHLDA1, REPS1, CDKN1A, PIGQ, STK24, PHACTR4, BRAF, PLAC9, TMEM245, CRTAP, AKAP6, PRADC1, ABL2, GNA13, SLC16A3, ARHGEF18, ASXL1, PRELID1, TAF6, TGIF1, INTS3, AGA, RHBDD2, ARID3A, PLXND1, PRCC, ZFP36L1, KIF23, TKT, PRSS48, LARP4B, SHC1, PIGS, CLTA, SETD1A, RNF10, FBRSL1, KIF1C, SOWAHB, CSNK1E, NINJ1, SPRYD7, LRRC59, WDR1, GAA, ZBED4, JADE2, EPB41L1, RAP2A, RBCK1, TSPAN3, NPTX1, GSK3B, CCAR2, MGAT4B, LRP10, RSPH6A, UVRAG, ZSWIM8, ROBO1, PGAM1, NBPF15, PITPNM1, LLGL1, ZNF557, STAT6, PRSS38, RCCD1, ARC, CLIP2, SBF1, IKBKG, CTXN1, ATP1A1, ICMT, POM121C, MESP2, FSCN1, UBL4A, MGAT5B, RIN1, CHST2, TMEM198, KIF3C, HNRNPUL1, ABCC6, POGLUT3, GPRIN1, IGFLR1, FLVCR1, NOP10, DTL, YWHAQ, SNAI2, TMEM184B, CAPRIN1, PROSER1, SPTAN1, RTN4RL2, NUP214, GRHL3, XIAP, FOXK1, UBIAD1, TRABD, MED15, DECR2, CARM1, CHRM4, PTPRM, CANT1, OCEL1, ARAP1, POLD1, OSBP2, SDS, NR4A1, MFN2, FZD10, ABI2, NFKB1, KIAA1217, SNAI1, MCM2, CHRAC1, MN1, ATXN2L, FOXH1, RAB29, TUBGCP4, GALK1, SLC6A6, PEDS1, RCC2, CENPO, SYNPO, ANKRD13D, SEMA3F, ZNRF2, PIK3CD, VPS39, MINK1, GGA3, GPC1, AHCTF1, LMNA, ATMIN, PLEKHG3, ARHGEF17, DEDD2, CDC42BPB, CDK2AP1, DCTN1, SIX5, SLC35F2, RTL8C, PPP1R10, FGFRL1, SKA1, KIAA1671, EP300, MAP7D1, SREBF2, CEND1, DONSON, GLT8D2, FOXC2, CPOX, H4C9, ABHD8, PCGF2, POLR2C, DAB2IP, FXYD5, BRAT1, SAMD1, EPHA2, LRRC73, KDELR1, INPPL1, WFDC1, PACS1, TMEM129, PPP2R5D, CDCP1, TMEM97, IGFBP4, SLC12A9, ZNF800, CREG2, UBE2Q1, C9, BAG6, UQCR11, RILPL1, ANAPC5, SELENON, SKI, POMT1, ANAPC2, PLCD3, CDC42BPG, LCP1, VCL, TUBA1C, PTPRJ, XPO6, PPP2R1B, PTPN9, NOMO1, MAGI3, GRN, COX4I2, ALG2, NSMF, HEXB, GRAMD2A, GGA2, AFF4, WDR81, E2F1, AHR, GOT2, CXXC5, ST14, ACTN4, MAP1LC3B, POFUT4, CHD8, ARID1B, TTC23, GGA1, RALY, SCARB2, EPOP, CSPG4, VEZF1, ANKRD27, PWWP2B, TNFSF12, TICRR, ZNF219, FKBP15, GEMIN4, MTCH1, CEBPD, POM121, KDM4A, OR2K2, MIDEAS, ABCC1, CACNG1, PPTC7, COQ10A, SMIM29, ADAM11, AP2B1, A2ML1, NOP53, SP1, EFCAB14, SPATA25, DEAF1, EIF2D, TESK1, ACD, HSPG2, TRAF4, AAK1, OGDH, SARDH, AMMECR1L, MYT1L, LRFN3, BPNT2, TNFSF14, GRINA, PLK1, SIN3A, HEATR1, SPATA2, TAF4, CCN4, TMEM250, ITGA3, RAC1, DTNBP1, CADM4, SHCBP1, STARD9, PODXL, TPSG1, SAP130, STRA8, CIC, PIM1, FOXC1, COL6A1, CDKN1C, RNPS1, GPR75-ASB3, BACH1, ARAF, NTSR1, FLOT1, BHLHA15, MTPN, NUP210, TSPAN19, CIMIP2B, ATF6, ARHGAP11B, B3GNT6, TOM1L1, PRKCA, WASL, PCGF5, EXTL3, SNN, ZNF526, PRRC1, MTDH, LZTS2, CRACR2B, KCTD13, SIDT2, TYK2, FAM120A, GPR84, EFNA1, IQSEC2, KRT8, CAPN2, NDN, A3GALT2, HES2, B4GALNT4, LAMC1, ALKBH5, CDH8, PPP1R15B, TOMM40, CDR2L, IFFO2, HOXC13, TRIM33, STXBP1, LARGE2, LSMEM2, ARL2BP, R3HCC1, SAMD4B, TMEM214, MMP17, ADIPOR1, FDFT1, HR, GPR3, POU2F1, ADAM17, CLEC2L, CDK11B, IL19, MCL1, MYOZ3, HOXA11, BRI3, KMT2A, DDX19A, PRRC2A, CERCAM, BCL3, THEM5, FOXJ3, ARRDC2, CNP, ESRP2, ORAI3, STAT3, SIM2, SEC23IP, DLG5, ZBTB4, CITED4, TRIM26, DPF1, MAF1, SH3TC1, CPD, C19orf38, HUS1B, PPM1M, MSL2, ANKRD34A, UNC5D, DOCK5, TBX3, TSSK6, RTN4, C12orf43, KMT2B, SIAH1, KCNQ1, JPH3, BCL9L, RTN4R, NAV1, KHNYN, ZC4H2, MAP3K15, RUNX3, PHF12, SHISA5, MPRIP, ZNF689, PFKP, KCNK1, MYD88, CDC42EP2, NAF1, ATP5PF, GRWD1, PHLDB1, CYP26B1, METTL14, TESMIN, BACE2, GADD45A, C11orf24, FOXN1, MARK4, KATNB1, PNMA1, GNAQ, SLC1A5, DCLRE1B, TLE3, ADA, PRKDC, MYL6, ETV6, GTPBP1, PIGT, ADNP, SLC25A34, JUP, EPHX3, MAP4, PLXNA3, ALDOC, NCCRP1, SPIN4, IL17C, NIPA2, MAP3K1, HSPA5, MAP2K3, HIVEP1, PGAM4, SFXN5, CELSR1, SLC25A22, STOML3, GATA2, SNRNP48, CAPN11, MLNR, FAM193A, TFPI, UBE2J1, RPTOR, GRK6, FAT1, SND1, CSRP1, EIF4G3, FXR2, TRIP13, MARK2, OLFML3, SEMA4B, OSMR, PLG, TSSC4, WIPI2, QRFP, ZNF860, FAAP100, LAMA5, ANKRD33B, SRPRA, LRP5, ARHGAP23, POP5, PREX1, TMEM240, CCDC86, UBE2D2, DDIT4, SNX22, THOP1, KHSRP, SMG1, IRS1, SH3RF3, ABTB2, ST6GALNAC4, KDELR3, DMRTA2, SELENBP1, UBA1, SMG5, ARHGAP4, ERGIC1, EPC2, ZBED1, IGSF8, CLUH, ZNF207, ASPHD1, SLFNL1, TNFAIP1, EMSY, CACNB3, LIMD2, FNDC11, FAM133B, KRT80, SPRED1, SMG7, PIEZO1, LACTBL1, TRPV1, LRG1, PA2G4, PGBD5, IQSEC1, RBM33, TGM2, PRR19, PTPN23, NECTIN3, UBE2D3, PEX19, NPAS3, FASN, AJM1, CRIM1, SSH1, PCBP2, PDCD2L, MBNL2, EIF2AK1, R3HDM2, HDAC7, BEGAIN, TIMM13, PRR35, KLF13, FSTL1, TBKBP1, FLAD1, L1CAM, CACNA1G, MTFR1L, SPIRE1, NAV2, MRO, RUSC2, NUFIP2, HAP1, FBXO41, PDPK1, GLUD1, CSE1L, ALPG, IFITM3, PYGO1, NREP, VPS52, CAVIN1, RPL15, OXA1L, FBLN1, METRNL, CAMTA2, AGBL2, CHD9, PLIN3, COX18, DAP, NPAS2, UHMK1, MXRA7, DUSP1, CKB, BBLN, GORASP2, KDM2A, ARB2A, H2BC12L, CACNA1E, LMOD2, RNF114, GMIP, LPIN2, SDC3, DEFB113, LDHC, RILP, CCDC74B, PDLIM7, TMC6, KLF9, PHC3, BCOR, MEGF10, CRTC2, YTHDF3, RNH1, ABCD1, RPRD1B, NUMBL, TUG1, CD55, ADGRL1, PCSK7, SOX13, CHMP1A, KCNC4, PABPC1, FOXO6, PTRH2, PCBP1, ARFGAP1, NUDT16L1, CHMP7, EHMT2, C1QTNF6, RAB7A, FMNL1, PDHA1, ERBB3, IGSF6, PRDM4, PPP6R3, CASKIN1, MRPL12, NDUFAF3, TAB2, FAM184A, POLR3E, SEC31A, CERS1, FTH1, ADRM1, MAZ, RAI1, NOA1, CABLES2, HSD3B7, GLI2, C6orf62, TMEM223, YAP1, NPDC1, PARP6, MEA1, NHERF1, SPAG4, WDR55, CSK, COL9A3, ARPC3, RARS1, UNC45A, CHST15, XYLT2, BAP1, BMP2, DNASE1L2, PTGR3, ITPRIP, LRRC38, KIAA2013, TUBA4B, SIK1, TSC22D4, MDM2, PKD1, SCN1B, AP2A1, CCND3, PLEC, CXCR5, MFSD12, ZCCHC2, SLC17A8, MYBPC3, PLPPR4, AVL9, TNFRSF25, TBC1D8, ODAD3, SLC39A5, ANO8, SPEG, MAP2K7, POGZ, PRR7, GET4, FLII, PGPEP1L, HMBOX1, GNG13, KPNA2, C12orf75, RAD23B, AP1M1, RPAP1, PDGFA, F2RL3, CAMSAP2, PRKD2, SAMD14, KANSL1, PPP1R26, CALCRL, SLC25A41, SP2, PYGO2, CAMLG, MARVELD1, ARHGEF4, LIMK1, PXDC1, KANSL3, PLBD2, C6orf136, TTYH3, ARIH1, CDH23, H2AX, UNC119, PLEKHG2, MACF1, TUSC3, XPO7, MTUS1, BRD2, CLIC3, FES, SIGMAR1, MTCL1, STRIP1, FUZ, GP9, ERI3, TNFRSF21, SF1, SERPINE1, SPIB, SEC24A, PTPRS, MTRR, SLC44A1, VWA7, GHRH, PIK3C2B, TMEM216, AGRN, GPRIN3, PDE8A, ATP13A1, TIMM22, SMPD4, GP2, TRIB1, TPPP, GATAD2B, CARD9, APBB3
